Paper: PMC5886127
Source: Rummagene, which extracts columns of genes from supplementary tables. Genes are given as human symbols even where the study used another organism, and not in the table's order.

Column: bjc2017497x14.xlsx-Tab_S6-Supplementary_Table_6_Abundance_of_cell_subpopulations_positive_for_ten-molecule_surface_signature_in_clinical_samples_determined_with_multicolor_flow_cytometry; bjc2017497x13.xlsx-Tab_S5-Supplementary_Table_5_Validation_of_in_vitro_screen_results
Caption: Click here for additional data file
Genes (8): ITGB1, CD24, CD9, NECTIN1, ITGA6, CD44, NECTIN2, ITGB5

Column: bjc2017497x11.xlsx-Tab_S3-Supplementary_Table_3_Percent_of_marker-positive_events_for_all_markers_and_cell_lines_included_in_high-throughput_flow_cytometric_surface_profiling; bjc2017497x10.xlsx-Tab_S2-Supplementary_Table_2_Calculated_median_fluorescence_indices_for_all_markers_and_cell_lines_included_in_high-throughput_flow_cytometric_surface_profiling
Caption: Click here for additional data file
Genes (223): CD180, IL6R, CCR5, PLAUR, FCER2, ICAM2, PTPRC, CLEC10A, IFNLR1, CD83, FLT3, CD2, IL3RA, CD24, FCGR1A, CR2, NECTIN2, ITGA5, TFRC, CD40LG, CDH2, TNFSF4, FCAMR, BST2, TNFRSF13B, CD7, BTLA, TLR10, ADAM10, IL21R, CD200R1, CDH1, VCAM1, NECTIN1, INSR, SELPLG, CD46, LY9, MSC, CD44, CTLA4, NT5E, CCR10, KLRD1, CDH5, THBD, FOLH1, ENPP3, NCR1, CD55, NCAM1, CSF1R, PTPRJ, PECAM1, TREM1, CLEC12A, SELE, DPP4, SLAMF6, CEACAM8, IFNGR1, IL10RA, CD4, CD33, SELP, B3GAT1, CRTAM, CD86, PDCD1LG2, CD209, DLL1, PDCD1, CD40, IL7R, TNFSF10, CD48, SIGLEC7, CD200, KLRF1, CD14, CD80, CD69, NRP1, CD81, CXCR1, ACE, KLRB1, FZD4, TNFRSF10C, MME, HLA-G, CXCR3, IGLL1, CD84, IL2RG, FGFR4, SDC1, NCR2, CRLF2, CD74, CD63, CD38, ITGB1, ENTPD1, ICOSLG, FCRL5, TNFSF14, CD93, CD27, CX3CR1, IL15RA, CD226, CD101, TLR4, CCR6, TNFRSF18, NGFR, TNFRSF10A, CD34, CD163, PVR, ABCB1, TNFRSF13C, SIGLEC5, TLR2, NCR3, ERBB2, EGFR, CD36, MCAM, FAS, FUT4, CD274, SEMA4D, CD6, ABCG2, ITGB2, CSF3R, TNFRSF25, CCR3, KIT, ITGA2B, TNFRSF8, CD276, CD82, CLEC4C, ICAM1, HLA-E, SPN, TREML2, ITGB3, IL2RB, SIRPG, CD19, TNFRSF12A, IGF1R, ITGB4, CD47, CD96, ITGA6, SLAMF7, FASLG, ICAM3, IL4R, CSF2RA, HAVCR2, CD22, ACKR3, CR1, ITGAV, LILRA5, ALPL, SELL, LAMP1, C5AR1, TNFRSF10B, SEMA7A, IL18R1, THY1, CD5, MRC1, CDCP1, ATP1B3, C5AR2, TSPAN7, CD53, FCAR, NPC1, TNFRSF14, CD52, VPREB1, SIRPB1, SLAMF1, ICOS, CD244, CD164, CD109, CD207, TNFRSF4, TLR6, IL9R, CCR7, ITGAE, CD9, ANPEP, CD59, CSF2RB, SIGLEC1, CD28, CXCR4, CD58, KLRK1, SUSD2, ALCAM, PTGDR2, TNFSF11, TNFRSF9, DLL4, CLEC9A, ITGA1, CD99, TNFSF13B, CD70
